Gene lists read by software from the paper's tables and supplementary files (Rummagene). Names were converted to human gene symbols, whatever the organism studied; row order is not kept.

Genes (21): AMACR, CMTM3, DAXX, E2F1, ERBB2, HDAC4, HOXB13, LATS2, MECP2, NEDD8, NR2C2, PATZ1, PPARG, RGS2, RREB1, SOD2, SREBF1, SUMO1, TLE5, UBA3, VIPR1
Column: oncotarget-06-13088-s001.pdf-6-SIN3A
Caption: were 4 fold or more enriched in the high DsRed cell populations (summarized in **Supplementary Table S1**)

Genes (15): AHR, BRCA1, HDAC1, HDAC3, NCOA4, PIAS2, PRMT5, RAP2A, RUNX2, RWDD1, SMARCE1, SRD5A1, SRF, STAT5B, SUMO2
Column: oncotarget-06-13088-s001.pdf-9-gene_Symbol
Caption: were 4 fold or more enriched in the high DsRed cell populations (summarized in **Supplementary Table S1**)

Genes (23): ATAD2, CARM1, CTNNB1, ENY2, EP300, JMJD1C, KDM1A, MCM7, NSD2, PARK7, PELP1, PSMA7, PSMC4, PSMD10, PSMD14, PXN, RAN, SRA1, STAT5A, SVIL, TMF1, TRAM1, UBE3A
Column: oncotarget-06-13088-s001.pdf-11-Activators_of_AR_transcriptional_activity
Caption: were 4 fold or more enriched in the high DsRed cell populations (summarized in **Supplementary Table S1**)

Genes (5): ATXN7L3, DDC, KDM4C, SMARCC1, ZMIZ1
Column: oncotarget-06-13088-s001.pdf-13-Activators_of_AR_transcriptional_activity
Caption: were 4 fold or more enriched in the high DsRed cell populations (summarized in **Supplementary Table S1**)

Genes (8): APMAP, FOXD1, HCST, PAXIP1, PHLDB1, ST3GAL6, TRAPPC5, ZNF428
Column: oncotarget-06-13088-s001.pdf-14-genes_enriched_in_MCf7_breast_cancer_library_selection
Caption: were 4 fold or more enriched in the high DsRed cell populations (summarized in **Supplementary Table S1**)

Genes (16): ADCK5, ARHGEF28, EYA3, KIF7, KRT8, LCOR, LPIN1, NDUFA10, NKRF, PCSK5, PIWIL2, RAB6A, RAD17, SIN3A, TRMT5, ZNF195
Column: oncotarget-06-13088-s001.pdf-15-MLLT11
Caption: were 4 fold or more enriched in the high DsRed cell populations (summarized in **Supplementary Table S1**)

Genes (16): ADCY3, AIF1L, CAPZB, CD9, COX7C, CYP2D7, EXTL1, LCN2, RAB13, REEP1, SHISA5, SMARCA5, SNRPF, VPS9D1, ZNF23, ZNF367
Column: oncotarget-06-13088-s001.pdf-16-ALG1
Caption: were 4 fold or more enriched in the high DsRed cell populations (summarized in **Supplementary Table S1**)

Genes (16): ANKRD10, CASP10, EEF1A1, EXOG, GIPR, GUF1, IGSF8, KIFC3, MRPS22, MTMR2, PCBP1, PRKAG2, RPL10, RTN4, SEC31B, SEPTIN5
Column: oncotarget-06-13088-s001.pdf-17-AHCTF1
Caption: were 4 fold or more enriched in the high DsRed cell populations (summarized in **Supplementary Table S1**)

Genes (16): ADARB1, ATXN7L2, B4GALT1, CAMTA2, CARD8, CUL1, DISP2, DYDC2, FTH1, GPATCH11, KCTD3, KIF22, TMEM87A, UBE2D3, UHMK1, ZNF579
Column: oncotarget-06-13088-s001.pdf-18-STK16
Caption: were 4 fold or more enriched in the high DsRed cell populations (summarized in **Supplementary Table S1**)

Genes (14): LATS2, LGALS8, LHFPL2, MAP4K5, MX1, NCOA4, POLL, PUF60, RPS27L, RRAD, RWDD1, SETD3, SYNJ2BP, TADA2A
Column: oncotarget-06-13088-s001.pdf-19-KLHDC3
Caption: were 4 fold or more enriched in the high DsRed cell populations (summarized in **Supplementary Table S1**)

Genes (6): FAM174A, LDAF1, TMEM131, UBE2Q1, USP7, VEPH1
Column: oncotarget-06-13088-s001.pdf-20-TMED5
Caption: were 4 fold or more enriched in the high DsRed cell populations (summarized in **Supplementary Table S1**)

Genes (15): CSRP2, HNRNPDL, HSBP1, LRPPRC, MICOS10, MRPS17, NDUFAF5, PPT1, RPL34, RPL5, RPS6KA3, SRF, USP1, ZBTB39, ZCCHC17
Column: oncotarget-06-13088-s001.pdf-21-BIRC4
Caption: were 4 fold or more enriched in the high DsRed cell populations (summarized in **Supplementary Table S1**)

Genes (14): CYTH3, DALRD3, DNAJC14, RDH11, RPS20, RTN1, S100A11, SAR1B, SIGLEC5, SMARCE1, TMA7, UPF3A, UQCRB, ZMYM5
Column: oncotarget-06-13088-s001.pdf-22-DLEU1
Caption: were 4 fold or more enriched in the high DsRed cell populations (summarized in **Supplementary Table S1**)

Genes (16): BTF3, CDK14, CPEB3, IDI1, NCAPG, PFN2, PPM1A, PRMT5, PRR14L, RPL36AL, SENP6, SERPINB4, SIM2, SLPI, SPTSSA, TMA7
Column: oncotarget-06-13088-s001.pdf-23-C9orf119
Caption: were 4 fold or more enriched in the high DsRed cell populations (summarized in **Supplementary Table S1**)

Genes (23): ABCC3, ADGRG6, AIG1, ATP2B1, CBX7, CCDC18, CEP104, EPC2, FUCA1, H4C5, ITPR3, MORN2, PEBP1, PNRC1, POLR2H, PTBP3, RAN, SLC39A7, SMC3, SULF2, TRIM25, UFL1, ZNF146
Column: oncotarget-06-13088-s001.pdf-24-GOLGA2
Caption: were 4 fold or more enriched in the high DsRed cell populations (summarized in **Supplementary Table S1**)

Genes (17): ATP9A, CENPI, HNRNPD, LAMC1, LRPPRC, MAN2A2, NUDT2, PHF20, PLCG1, REST, SET, SLC25A3, STRN3, SUPT16H, VPS35, WDR75, ZNF611
Column: oncotarget-06-13088-s001.pdf-25-KPNA1
Caption: were 4 fold or more enriched in the high DsRed cell populations (summarized in **Supplementary Table S1**)

Genes (7): DHX35, HAT1, IPO9, POLR2K, RPL22L1, SEC61G, TMA7
Column: oncotarget-06-13088-s001.pdf-26-RABL5
Caption: were 4 fold or more enriched in the high DsRed cell populations (summarized in **Supplementary Table S1**)

Genes (17): AIG1, CAPZB, CD9, DYDC2, HAT1, IFT22, IGSF8, MRPS17, NUDT2, POLR2H, PUF60, RPL36AL, RPL5, RTN1, SMARCE1, SUPT16H, ZNF146
Column: oncotarget-06-13088-s001.pdf-28-gene_ID
Caption: were 4 fold or more enriched in the high DsRed cell populations (summarized in **Supplementary Table S1**)

Genes (19): CAPZB, CD9, DYDC2, HAT1, IFT22, IGSF8, MRPS17, NUDT2, PCSK5, POLR2H, PUF60, RPL36AL, RPL5, RTN1, SMARCE1, SNRNP200, SPTSSA, SUPT16H, ZNF146
Column: oncotarget-06-13088-s001.pdf-29-AIG1
Caption: were 4 fold or more enriched in the high DsRed cell populations (summarized in **Supplementary Table S1**)

Genes (30): AR, CAPZB, CD9, DYDC2, FKBP5, GAPDH, HAT1, IGSF8, KLK2, KLK3, MRPS17, NUDT2, PCSK5, POLR2H, PUF60, RAB5C, RPL13A, RPL36AL, RPL5, RTN1, SHH, SMARCE1, SNRNP200, SPTSSA, SUPT16H, TMPRSS2, UGT2B15, UGT2B17, UGT2B7, ZNF146
Column: oncotarget-06-13088-s001.pdf-30-AIG1
Caption: were 4 fold or more enriched in the high DsRed cell populations (summarized in **Supplementary Table S1**)

Paper: PMC4537001
